Paper: PMC10923080
Gene lists read by software from the paper's tables and supplementary files (Rummagene). Names were converted to human gene symbols, whatever the organism studied; row order is not kept.

Column: v319.xml-Table_1-Unnamed_3
Genes (41): ASPH, DAGLB, DSG1, DSG2, DSP, EMILIN1, ENG, FIBCD1, FLOT2, FNDC3A, FNDC5, GPC1, GSN, IPO7, ITGA5, ITGAV, JUP, KRT1, KRT31, LAMB1, LAMB2, MIF, MYO1B, MYO1C, NPC1, OAT, P4HA1, PDIA6, PDLIM5, PLOD2, PRDX6, PRMT1, PTK7, SLC30A1, SLC39A14, THY1, TSPAN4, TUBB3, VIM, ZDHHC18, ZDHHC5
